Paper: PMC4284438
Gene lists read by software from the paper's tables and supplementary files (Rummagene). Names were converted to human gene symbols, whatever the organism studied; row order is not kept.

Column: v1.xml-Table_1-mRNA
Genes (9): CCL2, CCL21, CCL4, CD28, CD4, IL17A, IL4, PRL, TNFSF13B
